Paper: PMC12511095
Source: Rummagene, which extracts columns of genes from supplementary tables. Genes are given as human symbols even where the study used another organism, and not in the table's order.

Column: DataSheet3.docx-6-Item_code; DataSheet3.docx-15-Item_code
Genes (6): BAG6, C6orf47, CLIC1, GPANK1, MSH5, PRB3
